Paper: PMC2908099
Gene lists read by software from the paper's tables and supplementary files (Rummagene). Names were converted to human gene symbols, whatever the organism studied; row order is not kept.

Column: 1471-2407-10-315.nxml--Gene
Caption: We correlated expression levels at each of the loci with prostate cancer status (table **2**)  Total expression levels of candidate genes in non-malignant and prostate cancer tissuesJAZF1SLC22A3LMTK2MSMBHNF1BMYEOVCTBP2
Genes (7): CTBP2, HNF1B, JAZF1, LMTK2, MSMB, MYEOV, SLC22A3
